Source: Rummagene, which extracts columns of genes from supplementary tables. Genes are given as human symbols even where the study used another organism, and not in the table's order.

Genes (142): SMARCA1, SRSF6, APP, POLR3F, EVPL, DYNLT3, RBM11, CALM3, ZNF681, N4BP1, GABRA5, BMERB1, C19orf73, DGCR2, TCEAL1, STK24, MARK4, L3MBTL2, FDX2, TMEM145, NLE1, NBR1, SH3KBP1, ZNF66, DDX3Y, PCNT, CACNG7, GNG7, DEF8, FRMPD4, ADPRM, RDH13, RALBP1, NHSL2, L1CAM, RAB12, ARMCX1, ATP2A3, STARD5, RAB37, RSPO4, EFNA2, NMT1, BEX5, GOLGA8H, SLC47A1, GPR176, NPTN, MEX3B, RNF152, PCSK1N, FSD1, OPRL1, DYRK1B, CACNA1G, TBCD, DEPDC5, USP27X, GID4, PNPLA5, ZC3H7A, ZNF726, ACOT4, EGLN2, COG1, FITM2, PDHA1, SMPD3, ZNF263, ACSL4, TK1, OTUD5, CDK16, SLC6A4, ANKRD54, RCCD1, TMEM255A, GPC3, PTPRT, TP53BP1, WFDC1, ADCYAP1, TOP1, HES7, FHOD3, GSK3A, NPTX1, ASXL3, ANKRD24, ERVK3-1, BECN1, SPATA2, HTR2C, GRIA3, RAB40B, PNMA6A, GABRQ, ZNF324, WDR45, CCT8, MINK1, SKA1, BCAS4, EEF1A2, DDA1, SLC7A1, SLC1A6, ZNF407, MGAT3, FBXL16, CILP, QTGAL, SLC35G6, EID2B, SBK1, ZNF689, GNAO1, PLCXD1, TLNRD1, PGRMC1, RWDD2B, TAFA5, CILP2, ATP6AP1, MAGED4B, PIGQ, DHPS, SLC43A2, TRIM72, NETO2, CD276, CDKN2D, SIM2, C17orf75, ZNF570, ACBD4, ELK1, TADA2A, SLC35E4, BTBD1, CDIN1, METTL2A
Column: elife-70779-fig8-data2.xlsx-Raw_enrichment_results-Unnamed_1516
Caption: of the adjusted p-value of each term. See also Figure 8—source data 1 and **Figure 8—source data 2**  Enrichment results of the genes in the consensus module (colored ‘turquoise’)

Genes (143): CDKN2D, PBX4, TMSB15A, FADS6, LOC102724200, PSMC4, NOL4, CIC, SEC23B, ARL4D, ZCCHC18, MEIS2, TIGD7, RAB9B, PNMA6F, CCT8, RILP, CFAP119, MIEF1, VAPA, HLCS, PAK3, UBE2G1, HEXIM1, PTPRT, UTY, EIF3L, QTGAL, PORCN, CLTCL1, CD276, DYRK1B, STARD5, SULT1A1, PSMD11, PTGR3, MEAK7, TM6SF1, RANGAP1, SH3KBP1, ZNF726, SLC35A2, ABCC1, ALG12, ZFP90, DNASE1L1, ZNF793, YWHAH, OTUD7A, L3MBTL1, RNF157, TBCD, ERCC2, TMEM74B, CARM1, OCRL, SERINC3, PNMA1, SHD, XIAP, GABRG3, TIAM1, C17orf107, PPFIA3, USP11, ZNF208, ADNP, NUDT10, DCC, NF1, ZNF132, EPS8L1, IL17RA, POLR2A, INSYN1, AP2B1, PNPLA3, C1GALT1C1, PYDC1, RAB37, DACT3, STEEP1, CELF4, NRSN2, TSPYL2, CLUL1, EIF2AK4, GTPBP3, TM9SF2, MTCL1, GNG13, PGS1, RTL5, PTGES3L, FBXW9, KLHL13, AKAP10, CYP2A6, OSBP2, PPP1R12C, DIRAS1, STMN3, SAMM50, AKAP8, PRC1, GDI1, MBOAT7, EFL1, CA10, CBLN1, HUNK, TLK2, RPTOR, MPND, CNFN, RSL1D1, STS, AMFR, ITFG1, HACD3, MAP2K4, PWWP3A, LPIN2, ACBD4, PNMA6A, CCDC120, MAGIX, VAMP2, SYTL5, CDH7, MEX3B, MAP1A, DRG2, NRIP1, MAP7D2, DUSP14, PRPS2, SRSF6, C19orf12, ARMCX3, HPRT1, RAB40C, UBL3
Column: elife-70779-fig8-data2.xlsx-Raw_enrichment_results-Unnamed_1517
Caption: of the adjusted p-value of each term. See also Figure 8—source data 1 and **Figure 8—source data 2**  Enrichment results of the genes in the consensus module (colored ‘turquoise’)

Genes (141): NUDT11, YIPF2, TOX2, WDR45, KLHL13, EIF1AX, TMX3, PCCA, MAP2K1, DNAJC5, ARHGAP44, RUNDC1, NOMO3, SLC24A3, ATP6AP1, RHBDL1, ALKBH5, ATP6AP2, RAB9B, FMNL1, BAIAP2, SYP, RPA1, TIAM1, SHROOM2, SEPTIN5, UBXN6, EIF3C, SENP3, CACNA1H, CHRNA7, HEXIM1, INSYN1, NAPG, PFAS, L3MBTL1, TRAPPC2, TBC1D3L, KIAA0513, ZCCHC12, FSD1, CCNE1, LPIN2, CHODL, CACNA1I, APC2, SLC17A7, HEATR3, TNPO2, ATP9A, ZCCHC18, ADCYAP1, PHKB, FOSB, BUB1B, ZNF546, ATP2B3, PNMA6F, ZC3H7B, FBXL19, LOC102724594, GSPT1, TIMP2, EFL1, SNPH, PABIR2, SYT5, ZNF410, RALBP1, SRSF6, GPRASP1, SHISAL1, DUSP3, KATNAL1, KCNG1, USP22, VPS33B, DYRK1A, MAP1S, RHOT1, TRIB3, GRIA3, CAMTA2, QTGAL, OR2C1, ZNF540, XRCC1, TMSB4Y, PAFAH1B3, ARHGAP36, WNK3, GALR1, TMEM121B, ZSCAN2, DBNDD1, MBD2, ZNF91, ARMCX2, ZNF93, PPIP5K1, RASL10B, ZBTB45, EBP, ZNF41, TOM1L1, PKIG, NUDT21, MOV10L1, ZNF554, VSTM2B, SLC16A8, CDH3, PRPSAP1, APBA2, SPNS2, AKAIN1, CPEB1, STRN4, KCTD2, DCAF12L2, PSMC4, CITED1, CDK5R1, CYB561, RIT2, CYP2A7, MIS18A, PWWP3B, MEX3B, SPRED1, MAPRE2, RNF113A, PIM2, EIF4ENIF1, ZNF843, RFPL2, STOML1, LILRB5, WIZ, UBL4A, CARM1
Column: elife-70779-fig8-data2.xlsx-Raw_enrichment_results-Unnamed_1518
Caption: of the adjusted p-value of each term. See also Figure 8—source data 1 and **Figure 8—source data 2**  Enrichment results of the genes in the consensus module (colored ‘turquoise’)

Genes (139): UBE2L5, TOX3, ATP9A, SETBP1, GDI1, ACE, STOML1, JPT1, ZCCHC18, GLRA2, GDE1, SCAF1, MRTFA, ANKRD27, CACNA1F, RBM11, LONP2, FGD1, FITM2, NAA20, OTUD5, ZNF780B, PRR19, FAM161B, CNKSR2, B9D2, DCAF12L2, GNAL, FKRP, HLF, AP1M1, PNCK, GDAP1L1, CASK, GGNBP2, LENG9, MYBBP1A, SHBG, ZFP3, PISD, RTN2, PPP6R1, INSL3, RADX, C17orf75, ATP2B3, PABPC1L2B, RTL6, TPSB2, SCG5, ZNF681, IGSF5, PVALEF, RTN4RL1, CYGB, G6PD, EFL1, ZNF57, SV2B, IRGQ, CLUL1, SEMA6B, PEX26, SMARCA1, GPC3, RTBDN, ZCCHC12, RUSF1, AP3B2, DLGAP1, NRSN2, GPR179, MIEF2, ZFP64, DISP2, ELAC2, SYN1, ZNF174, ENTREP2, RIMS4, TEF, YIPF2, WDR24, TANGO6, INO80C, SHISA9, ADCYAP1, EPB41L3, ARMC7, DOK6, URB1, ZNF592, SRXN1, LPIN2, NOS2, RTL8B, HEXIM2, PANX2, GNB1L, STX1B, BAIAP2L2, ZNF512B, RPS6KA3, CKMT1B, ZWILCH, MPND, ISLR2, HCCS, CANT1, BOLA2, TMEM255A, GSPT2, RANGRF, GSE1, WDR13, CPEB1, OGFOD1, PLK5, TIMM29, RAB27B, NALCN, ASIC2, MAGIX, MPP3, NCAM2, GPRASP2, ZNF682, STEEP1, TSLIG3B, STK35, MAP3K14, VAPA, C19orf12, SYN3, VAT1, DOC2B, KCNG2, PRPS1, HUNK
Column: elife-70779-fig8-data2.xlsx-Raw_enrichment_results-Unnamed_1519
Caption: of the adjusted p-value of each term. See also Figure 8—source data 1 and **Figure 8—source data 2**  Enrichment results of the genes in the consensus module (colored ‘turquoise’)

Genes (138): PRR14L, GNAO1, LYPD5, SYP, SMARCA1, KRABD5, DESI1, BBC3, TSHZ2, NLK, IKBKG, GPRASP3, FSCN2, RTL10, MMD, SYNJ1, MAGED2, YWHAB, ARK2N, PGRMC1, MSL3, TUBA8, ZNF726, TDRD12, CCNE1, NUP50, NRIP1, DHRS11, MBTPS2, ADAMTS5, ZNF626, OCRL, CYP1A1, LCTL, TVP23B, EPS15L1, HSPH1, NAPG, KNSTRN, RNF128, ALOX15, KCNH6, TTPAL, DENND6B, ATP1A3, TIMM29, TRIB3, TMEM184B, FMNL1, SERINC3, NSMCE3, ST8SIA2, SLC39A6, EFNB3, BRSK1, SCRT2, CFAP61, HOMER2, PPP1R3F, MPP2, NLRP2, FMN1, NUP88, FGF14, TMEM200C, NKRF, THUMPD1, FITM2, ZNF780A, COX10, RPH3AL, HAS3, SEMA6B, PRDM15, MAST1, NOMO1, ST8SIA3, OPA3, PCSK1N, MEGF8, CRHR1, ARL4D, MIS18A, N4BP1, GGA3, UBE2I, TCP10L, MPPE1, SIPA1L3, PORCN, SLC9A7, SMIM10L2B, TOM1, AKAIN1, REXO1, ZNF597, CKMT1A, DPH1, RASGRP1, NOP56, AP1S2, UBL4A, ACSL4, CPEB1, JMJD6, RTTN, MAST3, LPIN2, TIPE1, MCHR1, MAGED1, CBX8, PDZD4, ISLR2, SAMD10, IL11, SLC66A2, ALPK3, ZNF77, HPRT1, COQ6, PABPC1L2A, NPIPB12, ZNF668, NDEL1, NUP93, GRIA3, FBXL16, CNKSR2, PSMD11, SMARCA4, JPT1, PRMT1, KCND1, AP3B2, SOCS7, TMEM132E, C16orf95
Column: elife-70779-fig8-data2.xlsx-Raw_enrichment_results-Unnamed_1520
Caption: of the adjusted p-value of each term. See also Figure 8—source data 1 and **Figure 8—source data 2**  Enrichment results of the genes in the consensus module (colored ‘turquoise’)

Genes (138): CCT8, NOG, TIPE1, NTRK3, SMARCA4, RBFA, FAAP24, RPAIN, TRPC5, MFSD11, CSNK2A1, ARVCF, TTPAL, MRM1, GLTPD2, UBE2S, CYP1A1, PDXDC1, PPP6R2, USP27X, PLPPR2, HS3ST3B1, MYH10, DUSP3, RANGAP1, WDR76, KLHL34, CBLN1, KCNAB3, CPT1C, EBP, CCDC47, CHTF8, FSIP1, PIM2, FARSA, TLE6, PTPRS, LIAT1, BTBD1, TMEM97, LIG3, ZNF66, KLF16, SERINC3, NEDD4L, MAP3K10, GRB2, PKIG, MOCOS, BAHD1, SACK1G, CHRNA7, ACSL4, GTSE1, USP25, REXO5, DPF1, SIRAL2, GNAL, BEX1, ARHGDIA, XIAP, CYP24A1, LSM12, B3GLCT, ZNF222, SLC37A1, DEPDC5, TCEA2, CACNG2, GRIK5, RDH13, PHLDB3, PTPRM, CHIC1, IFNAR1, PABIR2, PTPRA, LMAN1L, NAPB, LRRC28, AKAIN1, ZNF267, HOMER2, PTCHD1, TEX30, XPNPEP2, ARL2BP, ARK2C, MAGEH1, SGSM2, IFT38, MAZ, EPB41L3, STEEP1, CBLN2, CDK5R1, MAGED4B, LIN52, L1CAM, IL11, EPOP, CACNA1F, UTP14A, CHRM5, FAM110A, MEI1, TMEM191B, SLC8A2, CDK16, G6PD, TSHZ3, VSTM2B, RHOXF1, AAGAB, KCNJ4, FBXO31, SYAP1, SYS1, SPPL2C, CBX4, PIK3R2, AFG3L2, MAP3K14, PRPS1, SMIM10L2A, DKC1, BAIAP3, GGA3, PRSS8, QPCTL, SYNJ1, GNG13, SLC35E1, FRMPD4, GRIPAP1, AMFR
Column: elife-70779-fig8-data2.xlsx-Raw_enrichment_results-Unnamed_1521
Caption: of the adjusted p-value of each term. See also Figure 8—source data 1 and **Figure 8—source data 2**  Enrichment results of the genes in the consensus module (colored ‘turquoise’)

Genes (139): AP2A1, SMPX, NUDT10, NLRC3, BTBD1, SYNDIG1, VMA12, GRIA3, HTR2C, CALR, RGS9, TTC9B, FAM156A, KCTD17, SERINC3, DNAJC28, LASP1NB, TRIM69, TCEAL1, UBE2S, DCAF12L2, CERS3, JOSD1, CPLX3, PDK3, MPP3, ASIC2, EVPL, FRY, JPH3, RAB12, USP11, PPP1R12C, ZNF575, TEF, HEATR3, EPB41L3, CCNP, MINK1, CHODL, ZNF574, ACOT8, DOK5, CCDC32, CHMP1B, NLE1, ZNF223, HDHD2, CACNA1H, SLC16A2, SRXN1, MNT, ZNF286A, TFE3, FHOD3, GPR176, RAB3A, GTSE1, DET1, OTUD5, ELAVL3, PTPRS, MPP1, DGCR6, UBQLN2, PPP1R3F, MGAT5B, C19orf12, NETO1, UTP14A, G6PC3, OPRL1, GNRH2, GRB2, ACSL4, MAFG, TMEM200C, CATSPERG, PGBD4, PKIG, DMWD, TLE5, IKBKG, SREBF2, YWHAH, CRHR1, VPS53, PRSS36, DNASE1L1, PRRT2, HS6ST2, CEP76, WDR88, YWHAB, NUDT21, IFNAR1, RTL8B, ZNF430, GRP, ANKRD27, TM6SF1, GAS7, BMERB1, SYNDIG1L, TINCR, PRPS2, TBC1D22A, MED26, KPTN, LDAF1, B9D1, RAB40A, SBF1, CIAPIN1, SLC9A6, TANGO2, WDR4, ALOXE3, ADNP2, SGSH, BTBD2, TBC1D25, MAPT, EFNB2, PITPNM3, RSPO4, C15orf61, TP53TG3D, DGKE, SCG5, AURKA, CCDC106, UNKL, UTP4, RBBP7, ACACA, TIAM1, PAK3, NKRF
Column: elife-70779-fig8-data2.xlsx-Raw_enrichment_results-Unnamed_1522
Caption: of the adjusted p-value of each term. See also Figure 8—source data 1 and **Figure 8—source data 2**  Enrichment results of the genes in the consensus module (colored ‘turquoise’)

Genes (139): TTC19, MBTPS2, BRCC3, CELF4, RALBP1, MPP2, DNAL4, WDR13, RFPL2, SYT5, ASB7, SPIN3, TINCR, SHC2, RNF152, TADA2A, CSTF1, OGFOD1, HDAC5, TK1, RAD23A, TFE3, DCX, DGCR2, TPSB2, SLX4, KLHDC4, RYR1, MYPOP, ZSCAN2, CHRM5, SLC26A11, TMEM200C, MAP2K5, MAPK8IP2, SPPL2C, RNF112, LANCL3, AKAP1, CACNG5, NHS, ZNF235, CBLN4, SEPTIN6, DNAJC28, ZNF714, PAFAH1B1, CRYM, HES7, RAB39B, KL, TRAPPC2, PKNOX1, GEMIN4, APMAP, UBOX5, TOX3, NALF1, TRPC5, USP27X, GART, MYADML2, ABCC1, PKIG, CCNP, SLC12A6, RLIM, SEH1L, PDE4C, TNFRSF13C, NCAM2, TRIM72, SAFB, EVPL, DEDD2, EIF2AK4, CCNE1, CTIF, TCEAL1, SMARCA1, XIAP, EPN1, TM6SF1, LRP3, KCNK15, RNF157, NIP7, ATF5, AP2B1, NAPA, AFG3L2, RTL8C, CCDC188, NUDT11, TMEM38A, ZSWIM3, TMEM74B, AP3D1, KLHL13, WDR45, LTBP2, RPUSD2, SCO1, CDIPT, CSDC2, ULK3, WNK3, SYN1, ZNF407, ZNF628, TOMM34, XRCC1, ELFN2, CLCN7, TDRD12, PTPRM, HPRT1, VPS35, PLD3, FGF13, ATP6AP1, LRRC37A, GDI1, ZNF653, SLC25A14, URB1, KIAA0753, LOC102724594, ARHGAP28, MESP1, STAC2, CERK, FAM110A, GNA11, TMEM132E, C17orf107, SORD, MOV10L1, POLR2C
Column: elife-70779-fig8-data2.xlsx-Raw_enrichment_results-Unnamed_1523
Caption: of the adjusted p-value of each term. See also Figure 8—source data 1 and **Figure 8—source data 2**  Enrichment results of the genes in the consensus module (colored ‘turquoise’)

Genes (137): TRIM37, MESP2, RPGRIP1L, CACNG4, MADCAM1, LINGO3, CTU2, MAGEE1, RAP1GAP2, CES5A, FAM219B, SHANK3, CAMTA2, UNC119, SMIM10L2B, PTGR3, VAPA, RIT2, PRPSAP1, TMEM255A, HSD11B1L, RAB12, TENM1, ORC6, LIG3, NOTUM, PLD3, MEI1, IER2, SEZ6L2, GPATCH1, IRGQ, ARHGAP36, ZNF541, ZNF285, CELF5, SIN3B, HNRNPL, HIPK4, NPTXR, FASTKD5, RASL10B, PGS1, FAM209B, CLCN5, NUP93, RAD51, U2AF1, GLOD4, CEP76, XK, GPI, CENPV, ELK1, PTPRM, WDR44, ZSCAN5B, NBEA, MAPK8IP3, LDOC1, NSF, DYM, MAGIX, CLTCL1, CCDC120, RAB9B, PANX2, EIF2S3, ELL, RTN4R, GALR2, VAMP2, XPNPEP2, PGBD4, PYDC1, SYS1, NOMO3, AURKA, ARHGDIG, TSHZ3, FBXL20, ZNF473, BUB1B, LPCAT4, SYN3, MAPT, EEF2K, RSPO4, ECSIT, FKBP1A, SKOR1, RNMT, TCP10L, UBL4A, PDXP, RIMS4, HTR2C, HROB, LIG4, ZSCAN2, DUSP14, DOK4, IL13RA2, TRAP1, AP1S2, AREL1, SLC5A3, RRP7A, MAGED4B, SLC47A1, LOC122526780, PPP6R1, ZNF493, RBM11, LSM12, ZNF526, SCML2, CCDC106, SPIN2B, ENDOV, FGD1, ZNF592, YWHAB, NOVA2, ENTPD6, DUOX2, RWDD2B, GDI1, CTSA, PCSK1N, TBC1D22A, PABIR2, TMED6, TMLHE, UBE2I, ADPRM, TNFRSF11A
Column: elife-70779-fig8-data2.xlsx-Raw_enrichment_results-Unnamed_1524
Caption: of the adjusted p-value of each term. See also Figure 8—source data 1 and **Figure 8—source data 2**  Enrichment results of the genes in the consensus module (colored ‘turquoise’)

Genes (139): FTSJ1, RAC3, HIPK4, TSPAN7, GRIK1, DISP2, TMPRSS9, ZNF74, LARGE1, FTO, AFG2B, LONP1, ZNF287, FAHD1, MRM3, ALPK3, CDH7, XIAP, DNAJC28, RNF157, MAP2K4, BAIAP3, UTP14A, UBL4A, GSK3A, PSMD12, PYGB, GJD2, TIMP2, SMG8, ATRX, SPRY3, PPP5C, SLC12A6, MAGED2, DOP1B, LRRC37A, TOMM34, IL11, POLR3E, OCEL1, LZTS3, ZNF208, KATNB1, DENND6B, GALR1, GNAO1, NEUROD2, PLCXD1, HCN2, ZCCHC12, KCNE2, ZFP3, ALG12, ADCY9, SPTBN4, G6PD, PDYN, MAGEC3, SREBF2, MCAT, RAD51D, REX1BD, ASB16, ZNF519, RAE1, RANGRF, SMIM10L2A, MED31, CBX7, KCNC3, WNT3, ARL2BP, KCTD13, SEPTIN5, CDKL5, SYP, CSTF1, LYPD5, ANKRD54, P2RX5, NAPG, ALDOC, SYAP1, DCAF12L2, SYT4, PGAP6, WDR44, RPP25, SEH1L, ZNF69, ZXDB, PDCD2L, GCHFR, RRP1B, CDT1, NPTX1, EPN1, LIPG, UBE2O, CORO2B, KLHL13, IRS2, MTCL1, PIM2, LRP3, PDK3, NUDT11, FZR1, GDPGP1, ZNF592, ACYP1, TMEM74B, ZNF229, STK26, RTL8C, AKAP10, ZNF843, TBC1D3L, TERF2, ZCCHC18, MAB21L1, ZSWIM4, TDRD12, GGNBP2, ZNF441, YWHAB, ZNF335, WDR45, ZSCAN5A, HDIP1, PIGT, FAM156A, ZSWIM9, CHAF1B, USP25, RAB12, G6PC3, RINL
Column: elife-70779-fig8-data2.xlsx-Raw_enrichment_results-Unnamed_1525
Caption: of the adjusted p-value of each term. See also Figure 8—source data 1 and **Figure 8—source data 2**  Enrichment results of the genes in the consensus module (colored ‘turquoise’)

Genes (138): CYGB, KCNG2, TMX3, ARHGEF7, TIMM22, CDIN1, GPR173, SCARF2, USP31, ZNF582, SETBP1, SMIM45, RBBP7, KRABD5, ZFP28, SLC30A4, WDR44, NANP, PAFAH1B3, SPTBN4, PRPSAP1, PALM3, ESCO1, MEIOB, DUS1L, RHOV, NDEL1, RASL10B, NOB1, PGRMC1, GNAO1, RPTOR, RALBP1, UBE2S, AMFR, DIRAS1, LPCAT4, HDAC5, CORO7, MTCL1, PORCN, PIGT, MPPE1, PIP5K1C, G6PD, PDXK, ATP6AP2, ZNF180, NUMBL, SIM2, TMEM143, UNKL, ARSG, GART, UTP14A, PDHA1, BABAM1, GARIN5A, FAAP24, RAB11FIP3, KNSTRN, ARHGAP44, CHODL, GDPD1, TMEM59L, GPC3, CANT1, STK35, PGK1, ZNF45, NETO2, ARSL, DCAF12L2, ESRRB, C17orf100, DCLK1, IKBKG, RADX, PGAP3, TOMM34, TOM1, CAMKK1, FAM209B, ACOT8, PPP1R3F, SLITRK4, SCAMP5, CBFA2T3, TMUB2, SLC12A5, ZFY, RNMT, ARVCF, USP22, FLOT2, ZNF69, DDRGK1, NUP88, SMIM10L2B, XK, RNF128, ALPK3, ZNF774, CIAPIN1, PNMA8A, NTRK3, SYNGR1, TIAM1, AMER1, FXYD7, MYO5B, MPPED1, GPI, CHAF1B, TRO, DOC2A, SOCS7, SLC25A14, MAGED4B, RPRML, SLC9A6, PANX2, GRIPAP1, SYP, DHPS, SNPH, CCDC144A, SBF1, DHRS11, MLLT1, SLC16A8, LRRC37A2, POLRMT, PMEPA1, MMP15, LRFN1, NPIPA7, ZNF91
Column: elife-70779-fig8-data2.xlsx-Raw_enrichment_results-Unnamed_1526
Caption: of the adjusted p-value of each term. See also Figure 8—source data 1 and **Figure 8—source data 2**  Enrichment results of the genes in the consensus module (colored ‘turquoise’)

Genes (140): TEX29, RALBP1, ITFG1, ZNF267, ZNF667, MCTS2, DOK6, ATXN7L3, TMEM184B, MAGEH1, STS, HPRT1, WFDC2, AFF2, MCF2, TSPYL2, NSF, PLD6, TOMM40, ASPDH, ELAC2, SH3KBP1, SSTR2, IKBKG, NPIPA9, THOP1, CCDC106, SLC35D4, HROB, ARK2N, VPS18, NCAM2, SULT4A1, PRR19, EBP, SYNGR4, IRF2BPL, RAB22A, PSPN, AMFR, MXRA7, BAHD1, CTXN2, ZNF681, UBE2O, SKA1, KCNS1, RASD2, EPOP, ZNF878, PSMD3, MEIS2, MIEF1, SMIM17, CFAP20, CACNA1F, CLCN7, SIM2, TANGO2, ZNF222, DYNLT3, RAE1, ASGR1, TIMM50, CLCN5, UNC45A, RNF128, ZNF778, REPS2, CYP2A6, HLCS, SEPTIN6, FAM156A, DNAJA3, SYNGR3, MAPK3, GATD3, HUNK, CRK, POLR2C, DACT3, PGBDF, KLHL26, EXOSC6, MRM1, RAB40C, NTRK3, CTSA, TP53RK, DNAAF9, DET1, ATP2A3, BAIAP2, NUDT21, DYRK1A, GPATCH1, FASN, SHANK3, EARS2, DHRS13, TBC1D8B, KLHL22, FBXW9, GLCE, NPEPPS, ASB12, ABHD8, AFG3L2, ZNF519, LTBP4, PRKACA, ARHGAP36, FBXO22, SOHLH2, NKRF, GJD2, ZCCHC12, DENND6B, CCDC120, UTP14A, RPAIN, SEPTIN3, DMKN, YPEL2, RPS6KA6, SLC66A2, FGF22, CASK, MYH10, SMIM10L2A, TMLHE, STK26, NOP56, PDCD2L, KCNE2, VAPA, KCNJ12, MATK, RBFOX3, FKBP1A
Column: elife-70779-fig8-data2.xlsx-Raw_enrichment_results-Unnamed_1527
Caption: of the adjusted p-value of each term. See also Figure 8—source data 1 and **Figure 8—source data 2**  Enrichment results of the genes in the consensus module (colored ‘turquoise’)

Genes (140): TMEM266, AIRE, STRN4, CD226, DHX40, FLCN, KPNB1, TP53TG3D, CCNA1, NUDT21, STK35, ACACA, ZSCAN5B, DDX3Y, ZNF835, DKC1, CCDC188, STK26, SLC12A1, CSNK1D, UPK1A, GGNBP2, GNAL, MESP1, APP, PGRMC1, HS6ST2, SLC25A23, RCCD1, WNT3, NUDT10, MIS18A, ARK2C, RBFA, CCDC32, SHROOM2, ADGRL1, SLITRK4, CIPC, RNF113A, VAPA, SBF1, TPX2, HLCS, GRIN2D, WDR45, DOK4, AARS1, SPRED1, JMJD6, RMC1, PI4KA, PITPNM3, TMEM145, FGF13, ZNF181, USP9Y, ZFR2, PALM, PNPLA5, ZNF48, CRTC1, DET1, FRMPD3, ASB16, TCF20, NAPG, ATRN, CDIP1, NUMBL, COX10, ZNF335, SPIN3, ZNF711, SLC25A41, CLPTM1, CACNA1I, SLC35D4, ZNF726, PMEPA1, VAPB, ZNF223, COG1, CPNE7, ACOT8, RCVRN, TSPAN7, NHS, SYS1, WDR88, PIP4K2B, PVALEF, CYP2A7, ZFP28, KCNJ6, SEPTIN6, MAPK8IP3, PTPRA, SULF2, SLC43A2, CHAC1, DDA1, KCNJ4, PABIR2, UBE2G1, TMEM185A, CDIN1, CHAF1B, DCTN5, KIF23, FGD1, RHBDL1, NOS2, TNPO2, YBX2, CYGB, LRRC4B, DHPS, MAP7D2, OGFOD1, SPRY3, DCC, ACR, EID2B, PPP1R3F, PHKB, GIT1, ZC4H2, TBC1D25, DYRK1A, FOXRED2, CEP76, ZNF554, SOX1, NTHL1, CDK16, RUNDC3A, MSL1, CBX8, CSNK2A2
Column: elife-70779-fig8-data2.xlsx-Raw_enrichment_results-Unnamed_1528
Caption: of the adjusted p-value of each term. See also Figure 8—source data 1 and **Figure 8—source data 2**  Enrichment results of the genes in the consensus module (colored ‘turquoise’)

Genes (141): NLK, ZNF556, MEGF8, KPNB1, PRC1, ZSCAN5A, ZNF30, EIF1AX, SMIM17, FSCN2, PEAK1, HS6ST2, ANKRD29, MAST1, GNAL, TADA2A, TBKBP1, TTLL12, HLCS, WIPF2, OGFOD1, C1GALT1C1, SAMM50, LDOC1, FBXW9, SPATA2L, XKR7, MISP, EGLN2, LRRC49, ADNP2, ZSWIM3, FOXK2, FKRP, MGAT5B, RTTN, SERPIND1, GDE1, VPS35, ACSL4, RAI2, CD99L2, MBD2, ZDHHC22, AFF2, USP51, KATNB1, KCNJ14, FAAH2, ATCAY, GEMIN7, MGRN1, ZNF286A, DIAPH2, TP53RK, FAHD1, PLCXD1, MESP2, HOMER3, UNC13A, SEH1L, RPUSD2, GPC3, SLC1A6, DUT, FAM171A2, GINS3, ZNF235, FADS6, TMC2, TSC22D3, RTN4R, CHMP1B, URB1, DHRS11, USP11, STEEP1, SLC25A15, ZFY, B9D2, F7, DYRK1B, MAGED2, PCP4, HCCS, ST8SIA5, NUP93, PJA1, MED31, MAPK8IP2, LRP3, RMC1, CBX4, TSLIG3B, KCNB1, LONP2, MED9, WDR24, GNAS, TMUB2, ADSL, SYP, PIGT, USP27X, CHP1, PKD1, AVP, B3GALT5, UPF3B, RILP, IL34, KCTD17, DDX3Y, PEG3, MEIS2, EFCAB5, ADAMTS5, NAPG, KRABD4, SCO1, CHP2, CLTC, SHANK1, SPNS2, SUMO3, NPTXR, RAB22A, DYRK1A, VSTM2B, NUDT11, ADISSP, MESP1, PROSER3, NEURL4, ZNF689, CRB3, MXRA7, PCSK1N, BRCC3, LASP1, RTL8C
Column: elife-70779-fig8-data2.xlsx-Raw_enrichment_results-Unnamed_1529
Caption: of the adjusted p-value of each term. See also Figure 8—source data 1 and **Figure 8—source data 2**  Enrichment results of the genes in the consensus module (colored ‘turquoise’)

Genes (139): THUMPD1, VPS33B, LMTK3, MSL3, GRIK1, SCML2, IDS, TMPRSS6, TUBB4A, SLC6A4, KLK5, RASGRP1, PPP1R37, RAI1, NPHS1, GPC3, C19orf12, ZNF582, MRM1, RAD51, CHMP1B, ADPRHL1, RAB27B, WFDC2, ARL2BP, TK1, PTRH2, RAB26, PEG3, ASMTL, DYRK1A, GPI, GSPT2, ARHGDIA, UBQLN2, KIF3B, USP51, TTC39C, N4BP1, SHANK3, SLC35A2, USB1, FARSA, CNKSR2, AKAP8, TMEM63C, UTY, TBKBP1, RNF113A, ZNF57, GABRQ, TMEM255A, FXYD7, CALB2, JMJD6, GLYR1, PRDM15, SHC2, RPA1, SP6, ORC6, MPPE1, COPS2, RTF1, THAP10, CLCN5, MYBBP1A, VAPB, FANCA, GDPGP1, B9D2, B4GALT5, C17orf100, RAB40B, NALF2, MESP2, ACSL4, CDC6, HPRT1, TNK1, ZNF41, RTL9, TMLHE, XIAP, CBLN2, SULF2, CACNA1F, GNAL, NOP56, SLC9A7, ARHGAP35, ZNF304, PSMC4, NDRG4, NUP93, NMRK2, MAP1S, PLPPR3, CTSA, ADPRM, SPRED1, ATXN7L3, CNFN, PCDH19, KBTBD6, RNMT, CTIF, SUGP2, PLXDC1, MCHR1, SULT4A1, PARVB, TMEM97, CBX6, SCARF2, AP5S1, SMIM10L2B, MEIOC, PRKCB, TNPO2, AFF2, KCTD2, SS18L1, LINGO1, SNAP29, FBXL16, CFAP119, PABIR2, ATP1A3, TTC19, SYNJ1, ADARB1, MEIOB, DUSP14, IGSF5, ZNF285, LZTS3, PJA1, TBC1D16
Column: elife-70779-fig8-data2.xlsx-Raw_enrichment_results-Unnamed_1530
Caption: of the adjusted p-value of each term. See also Figure 8—source data 1 and **Figure 8—source data 2**  Enrichment results of the genes in the consensus module (colored ‘turquoise’)

Genes (134): NETO1, VMA12, MFSD11, RTL8C, C1GALT1C1, UBQLN2, SULT2B1, GDPGP1, CASKIN1, ZNF546, SHISAL1, GNG13, DEDD2, TMEM185A, CABYR, GNAS, CDKL5, CBLN1, NALF2, SLC25A17, ST8SIA3, KLK7, DCUN1D2, PTGIS, ASGR1, PCP4, PCBP3, TBCD, HPRT1, MPPE1, NSDHL, CBX7, NUDT10, KBTBD7, ARSL, ARMC7, ACR, NKPD1, SPATA2, NPAS1, IDH3A, ELFN2, NR2E3, SPIN2B, REXO5, ZNF774, ITPKA, CACNG3, DMKN, ZNF287, CACNB1, LIPG, APPBP2, SYNGR3, DUSP14, NGB, ZMYM3, NLGN2, INSL3, FBXL19, FSIP1, GALK2, ZBTB7A, USP9Y, GID8, ZNF749, KLHL22, ZNF335, SOCS7, HAP1, PHLPP2, PNPLA5, SPRY3, NAGPA, ARHGAP44, MOSPD1, ACOT8, RTN4RL1, TSLIG3B, DNMT3B, MED16, TNFSF9, P2RX6, TIAM1, GLA, PANK2, CCNE1, TMEM255A, PTPRA, ZNF229, MAFG, PHLDB3, SV2B, AFG3L2, RUNDC3A, PGS1, SPIRE2, DCAF12L2, ZNF667, ALOX15, PNPO, FRMPD4, DDRGK1, ESCO1, EPS15L1, TLE6, SMIM10L2A, ARL2BP, GOT2, HDIP1, LRRC37B, MAGED1, SGSH, FTSJ1, DBF4B, ARMC6, PIM2, PPP1R3F, KIRREL2, CX3CL1, SYN1, ATP1A3, SLC37A1, GCHFR, TOM1L2, MAST1, DNAJC28, MMP15, KLHL34, MRPL10, RAD23A, PDCD2L, PAK3, MADCAM1
Column: elife-70779-fig8-data2.xlsx-Raw_enrichment_results-Unnamed_1531
Caption: of the adjusted p-value of each term. See also Figure 8—source data 1 and **Figure 8—source data 2**  Enrichment results of the genes in the consensus module (colored ‘turquoise’)

Genes (136): TSHZ3, HSFX1, CDH8, NETO2, MAP1LC3A, BLOC1S3, SP6, ZNF575, AFG3L2, WDR4, MYADML2, ZSWIM3, R3HDM4, ALG1, GRIK5, GSK3A, RHOV, SENP8, TRPC5, CD99L2, ZKSCAN2, DNAAF9, SLC35G6, PNMA3, PTGR3, MBTPS2, RASGRP1, EPOP, DBP, PABIR2, RNF24, CIAPIN1, TCF25, SH3KBP1, CACNA1H, RTL8B, YBX2, USP27X, GRIA3, DTWD1, RHOT1, KCNN1, ARSF, SIRAL2, GAS6, SLC9A6, ST13, SLC35D4, ASMTL, ZXDB, CAMSAP3, LTK, NEDD4L, WDR44, PRDM15, TLE5, LRFN3, ZNF521, NTHL1, FTSJ1, TBC1D3L, ZNF180, DPH1, MTRF1, STX1B, MGAT5B, SMARCA1, MINK1, UNC45A, STAC2, KLK10, HEATR3, SMIM10L2B, CFAP20, CREB3L3, TMED8, SLC7A4, B4GALT5, JPT1, SLC35E1, PI4KA, SARM1, ARMCX1, BCAS4, LSM14B, ADAM11, BBC3, TIMP2, SYNGR1, BORCS8, PNPLA3, EEF1A2, PRPS2, BCAS3, KIRREL2, XIAP, NONO, NLGN4Y, QTGAL, ZNF181, KLHL10, DNAJA4, SLC26A11, PDXP, GID4, ELAC2, NACC1, LDAF1, ST8SIA2, FARSA, GART, PORCN, MLST8, ARHGEF9, MAGED4B, PRR15L, FTCD, ZFP28, CEP76, GPR176, FAM171A2, ZNF821, VN1R1, GNRH2, ZNF774, SEH1L, HUNK, ZNF780B, ZNF549, CDH22, MYO5B, HCN2, PLD6, NUDT11, ZFY, OTUD5
Column: elife-70779-fig8-data2.xlsx-Raw_enrichment_results-Unnamed_1532
Caption: of the adjusted p-value of each term. See also Figure 8—source data 1 and **Figure 8—source data 2**  Enrichment results of the genes in the consensus module (colored ‘turquoise’)

Genes (133): GPR179, GRP, POLR2C, TK1, PNPO, RTL8C, PKNOX1, SYNE4, ZCCHC12, PRR36, MEIOC, TM6SF2, CRABP1, VPS18, FAM174B, PVR, SLC5A3, NFE2L1, POLRMT, ZNF668, CALR, PORCN, STMN3, BEAN1, SGSM2, CANT1, AMER1, TP53RK, TOX3, GALR1, KISS1R, MEIS3, SAMM50, ACBD4, FGF13, RPAP1, DOK4, CACNA1A, MBD1, SPATC1L, CTSA, CSNK2A2, GRIPAP1, ARMCX3, SS18L1, EBP, NEURL4, RCCD1, RMC1, RHBDL3, ANKRD27, ATRN, GGA3, HTR2C, CLEC4G, GABRQ, SAMD15, GTSE1, NOTUM, COX10, ANKRD24, PNMA6A, CHAMP1, METTL2A, DRG2, NLGN4X, SNAP29, LRFN3, ITFG1, MC1R, POLR2A, VWA8, ADNP, RTL5, ZNF470, FUT1, MAGED1, GCAT, GGT7, MED26, NUDT10, OCRL, GNA11, SLC27A2, PSMD7, METTL22, RNMT, ADRA1D, FLCN, POLR1G, ADCYAP1, TFF3, FAM156A, ZNF574, PARP6, UBE2L3, MIS18A, CEP76, TPSB2, FXYD7, XIAP, AP1S2, MAP7D2, PKD1, MGAT3, ACLY, HS3ST4, PIP4K2B, MAST3, TAF4B, ZNF780A, ZNF416, SLC37A1, PGP, FBXL20, C17orf107, CD99L2, DNAJB7, SMARCA1, FSIP1, IGLON5, EIF2AK4, SPATA2, SMIM10L2A, PTCHD1, ZIK1, ENDOV, CRYM, UNC45A, XRCC1, AVP, PAFAH1B3, ASMT
Column: elife-70779-fig8-data2.xlsx-Raw_enrichment_results-Unnamed_1533
Caption: of the adjusted p-value of each term. See also Figure 8—source data 1 and **Figure 8—source data 2**  Enrichment results of the genes in the consensus module (colored ‘turquoise’)

Genes (135): MED9, TOMM40, GSS, ZNF519, RAC3, RCCD1, PGRMC1, PRR19, FAM156A, ABAT, P2RX6, SMIM10L2B, ADNP, NSDHL, DOK4, UBE2I, KDM8, ADISSP, RPGRIP1L, FZR1, SMIM17, ALKBH5, CELF6, TNFRSF11A, UTP14A, PRSS8, KCNG2, TDRD12, HEXIM1, TMEM38A, ZNF530, NEUROD2, GABPB1, FGF13, DEDD2, GRB2, KLHL13, GPR176, VSIG10L, TULP2, ACOT9, PJA1, HS3ST3B1, TGFBR3L, POLR2E, FGF22, EEF2K, DNAJC5, LRRC28, DGKH, MNT, TNK1, PRNP, VPS39, RBFOX3, HCCS, RAD23A, NPTX1, FOSB, CERK, ALKBH6, MOCS3, OCRL, ASB12, CHRNA5, KCTD1, CHAC1, C17orf75, GPR173, TFE3, WDR4, EIF1AX, SYAP1, GLG1, PABPC1L2B, TLK2, PCNT, KATNB1, YPEL1, RANGAP1, SENP3, AHSA1, RAB26, CCNP, ZNF335, U2AF1, ZNF154, CABLES2, PHKB, TBC1D25, TUBB3, TTC5, DCC, NFE2L1, PARVB, ZSWIM4, DCAF12L2, ADAM11, SLC37A1, CMTM1, PRR36, PGS1, SLC8A2, LPIN2, SEH1L, SHD, IRGQ, ANKRD29, KCNH4, SOCS7, DMKN, CAMTA2, GINS3, PIK3R2, PRC1, EBP, UNC119, LDOC1, YJEFN3, SULF2, GALR3, ZFP92, UTY, BUB1B, CHAF1B, TCP10L, PRRG3, UBOX5, PHOSPHO1, NUDT11, RNPS1, LASP1, ARMCX2, STS, MIEF1
Column: elife-70779-fig8-data2.xlsx-Raw_enrichment_results-Unnamed_1534
Caption: of the adjusted p-value of each term. See also Figure 8—source data 1 and **Figure 8—source data 2**  Enrichment results of the genes in the consensus module (colored ‘turquoise’)

Genes (133): CLPTM1, CLIP3, NALF2, NXPH3, HEXIM2, TMEM186, FASTKD5, DHDH, ZNF286A, ZNF512B, TMEM145, TSPYL2, PIP4K2B, PALM, ZCCHC2, PABPC1L2A, SIM2, GID8, SYNJ1, TANC2, ATP2B3, AKAP11, KPTN, ZFP3, PARP2, ZNRF1, DUS1L, NACC1, ESCO1, PLD3, EIF2AK4, RAP1GAP2, GALR2, CNKSR2, SIN3B, CDH22, SHISAL1, HAS1, UTP14A, WDR44, PLXDC1, USB1, SLC66A2, CBARP, GABRQ, FXR2, PGAP3, PRSS36, WDR4, RAB3A, CMTM4, MMP24, VPS33B, TIMP2, MAPK1, ABCA3, FSD1, DMXL2, FGD1, ALKBH1, ZNF529, CHRNA3, ZNF835, ANKRD54, ZC4H2, GSG1L, UBE2Z, MFSD12, SLC23A2, LDOC1, BEX5, IDS, RAI1, TBC1D22A, POLR3E, KCNG1, ZNF526, PNMA3, PRPS2, ATP9A, KCNB1, PIGS, CILP2, KCNN4, GOT2, RBBP7, ZNF106, SHROOM2, ARIH1, FTO, CBX8, RNMT, FAAP24, SLC7A4, ARHGAP36, CHP1, TTC39C, LONP2, AKAIN1, RTN2, RPTOR, ACBD4, PRC1, STEEP1, SNAPC2, CCDC120, TBC1D25, PKNOX1, CDC25B, SMIM10L2A, CASKIN1, TGFBR3L, CDH2, PCSK1N, IL17RA, EIF2S3, ATP6V0A1, PALM3, PROSER3, MIEF2, MBD2, TEF, SMARCA1, RRP1B, NLGN2, PSMD11, CACNA1I, LYSMD4, BAIAP3, MAGEC3, MAGED1, ZNF587B, KATNB1
Column: elife-70779-fig8-data2.xlsx-Raw_enrichment_results-Unnamed_1535
Caption: of the adjusted p-value of each term. See also Figure 8—source data 1 and **Figure 8—source data 2**  Enrichment results of the genes in the consensus module (colored ‘turquoise’)

Genes (137): CA7, DBNDD1, MAGED4B, LYSMD2, SREBF2, REPS2, ZNF304, ZFP64, UQCC1, TMEM191C, XPNPEP2, RBFA, LYPD5, RTF1, CBX4, FMNL1, PDK3, PNMA6A, ZNF382, WDR7, USB1, ZDHHC15, OPA3, MOV10L1, SLC35D4, SLC25A14, PTGIS, U2AF1, CANT1, SSBP4, PPM1F, ADSL, PMM2, SLC35A2, ALKBH6, PBX4, IER2, RNF157, PRKACA, B4GALT6, ZNF521, GPATCH1, CDS2, LASP1, WDR13, PANK2, CDH8, FASN, PSMD3, GPRASP1, MAGED2, EFNA2, LRRC57, MPND, HIPK4, MLST8, AR, EFNB3, P2RX5, ALDOC, SNAPC2, GEMIN7, RMC1, PPP2R1A, AFF2, EPB41L3, PDXK, PKNOX1, TMEM121B, KLHL34, PIP5K1C, LZTS3, ZCCHC12, COASY, TRAPPC2, MMP15, CES5A, TTC19, CLCN4, NSDHL, KLHL33, UNKL, STK26, RASGRF1, ZFP1, SPOP, MISP, BBS4, HEXIM1, CYB561, NKRF, CACNB1, TMEM185A, TCEA2, NHSL2, ATP9A, DISP2, ENOX1, SLC9A6, CCNF, BAIAP2, TOM1L2, CTXN1, TRIM72, ZNF814, CERS3, MEGF8, WDR45, CDK5R1, TVP23B, SLC35G6, MAGEH1, NUP88, PHOSPHO1, ZSCAN1, PNCK, N4BP1, NAP1L2, CDR2, TP53RK, CDH7, HLCS, GSK3A, RTL6, ESCO1, CHRNA4, ZNF529, VPS33B, SBK1, LIN7B, NRXN3, IFNAR1, SLITRK4, SV2B, NAPA, EIF3L, OCEL1
Column: elife-70779-fig8-data2.xlsx-Raw_enrichment_results-Unnamed_1536
Caption: of the adjusted p-value of each term. See also Figure 8—source data 1 and **Figure 8—source data 2**  Enrichment results of the genes in the consensus module (colored ‘turquoise’)

Genes (136): CHGB, ADAT1, CSNK1D, C19orf73, PVALEF, FGF13, AFF2, PGK1, TMEM200C, TRO, DYRK1A, NALF2, ST8SIA2, NUP50, STAC2, GART, SPTBN4, KCTD1, SULF2, TMEM184B, TBC1D16, MBTPS2, CACNA1A, B4GALT5, CHIC1, PGP, MATK, ADGRL1, ADNP2, HCCS, MSL1, PIM2, UTP14A, SEL1L, PNMA6F, HS3ST2, WDR88, DDRGK1, TMX3, TUBA8, SCML2, HAUS2, GID4, PIP4P1, UBXN6, KCNAB3, ASB7, HSFX1, MMP15, HEXIM2, SERP2, USP51, STEEP1, FAM117A, CNFN, PNMA3, RNF24, SEPTIN3, CBLN1, KNSTRN, CTXN1, MLX, UBE2L3, HPRT1, QPCTL, TAB3, GAREM1, ACE, ZNF829, LASP1NB, MAP3K14, BEAN1, ZNF14, ELL, FAM222B, ZSCAN18, TTC39C, CBX8, GNAZ, PLPPR3, CLCN7, DOC2B, SULT1A2, RRAD, TMEM185A, KCNQ2, TEDC2, PRPSAP1, PYDC1, ZNF749, ZSWIM9, ZNF567, OPRL1, CFAP20, ITPKA, CENPV, POLR2A, GLRA2, TSPYL2, SEPTIN6, RTL5, ASIC2, ST8SIA3, SPAG4, CAMKK1, ZNF45, DENND6B, L3MBTL2, CLIP3, SACK1G, TMED3, RPAIN, ZSCAN1, GPRASP2, ARHGAP36, SYP, ZNF28, PCSK1N, ELAVL1, USP7, TSHZ2, U2AF1, RRP1B, NXPH3, TMOD2, BABAM1, ANKRD29, GNAO1, SV2B, PPP1R37, HCN4, CIC, PWWP3A, GATD3, PDZD4, RMC1
Column: elife-70779-fig8-data2.xlsx-Raw_enrichment_results-Unnamed_1537
Caption: of the adjusted p-value of each term. See also Figure 8—source data 1 and **Figure 8—source data 2**  Enrichment results of the genes in the consensus module (colored ‘turquoise’)

Paper: PMC9005191 (part 121 of 167)
